Paper: PMC5547913
Gene lists read by software from the paper's tables and supplementary files (Rummagene). Names were converted to human gene symbols, whatever the organism studied; row order is not kept.

Column: v1.xml-Table_1-Gene
Genes (15): WT1, DNM2, KDM6A, NOTCH1, CNOT3, TET1, RPL5, RPL10, JAK3, TENM2, BCL11B, FBXW7, MAGEC3, PTEN, PHF6
